Paper: PMC12560722
Source: Rummagene, which extracts columns of genes from supplementary tables. Genes are given as human symbols even where the study used another organism, and not in the table's order.

Column: neuopen-6-e00141.nxml-TABLE_3-Patient_no
Genes (8): FLT3, RAF1, CDK8, AURKA, BRCA2, CCND1, CHEK2, ZNF217

Column: neuopen-6-e00141.nxml-TABLE_3-Variants_of_uncertain_significance
Genes (18): DOLK, KEAP1, MSH3, BLM, BMPR1A, RET, BRCA2, RAF1, DSP, MYB, FLNC, MED12, BARD1, JUP, ZNF217, VHL, PARP1, CDH1
